Paper: PMC9681746
Gene lists read by software from the paper's tables and supplementary files (Rummagene). Names were converted to human gene symbols, whatever the organism studied; row order is not kept.

Column: 41416_2022_1978_MOESM1_ESM.docx-1-Unnamed_2
Caption: with increased probability of experiencing HPD and/or ED. Logistic regression described in Supplemental Table **1**  Supplemental materials
Genes (21): RB1, TSC2, APC, TP53, DDR2, KDR, BRAF, FBXW7, KRAS, ALK, MTOR, PIK3CA, CDKN2A, PDCD1LG2, MSH2, PMS2, PTCH1, AR, KEAP1, NF2, RET
